Paper: PMC12219849
Gene lists read by software from the paper's tables and supplementary files (Rummagene). Names were converted to human gene symbols, whatever the organism studied; row order is not kept.

Column: 41598_2025_6232_MOESM2_ESM.xlsx-Supplementary_Table_7-Supplementary_Table_7
Genes (869): HRC, LCP1, BCAT2, APOBR, CAMLG, FARSA, CFHR5, NXPE4, TSHB, SIRT1, IGDCC4, MB, KYNU, NT5C1A, COL3A1, ITGAV, GAS6, TGOLN2, VIT, RPGR, ROBO4, DPT, FOLR1, HADH, SPINK1, TEX101, NFASC, PLIN3, MAN2B2, LSM1, NOTCH3, RLN2, IL33, KLK14, PTPRH, ULBP2, KDM3A, PIK3IP1, AGER, CHGB, PTPRS, RIPK4, CD5L, BACC1, MAG, CD209, SCARA5, PTPRM, TNFAIP2, SCRG1, CWC15, CCL14, KCTD5, MAP1LC3A, MXRA8, VTCN1, CREBZF, ACRV1, IFT20, GIP, PTGDS, FLT1, NBL1, SEL1L, CTLA4, CD59, RBP5, C5, CDH17, ARHGAP1, SETMAR, CFD, SERPINA3, TREM2, LYPD3, NBN, BMP6, MUC16, CDH1, FGFBP3, CPQ, IL31RA, FNDC1, NENF, SIL1, SPINK4, CD300A, FN1, GBP4, TFF1, PTPRR, LDLR, BRK1, IL4R, ROR1, EFNA1, C1QTNF9, SELPLG, SMAD5, MAP2, GHR, EZR, ANGPTL4, CD276, FAM3B, ARMCX2, CLASP1, NPPC, TOP1, SHISA5, CALB2, TNR, CD160, OBP2B, ARF6, LRCH4, CD2, STAB2, ABL1, HMGCL, RNASE1, NECTIN2, LMOD1, WFDC2, RNF168, TPBGL, FCRL2, EIF2S2, CTHRC1, SAT2, APOM, LGALS1, KLK3, BAIAP2, LGMN, QSOX1, LSP1, TIMD4, DNAJC21, AGBL2, MILR1, SCRN1, SERPINF2, ADAMTSL4, EDDM3B, APOD, FURIN, VCAN, RPE, AMY2A, VNN1, ANKRA2, APCS, ENPP2, CSDE1, MYBPC1, SPRR1B, ADGRG2, CES2, FLT4, CSF3R, ATF2, CPA4, RNASET2, SCARF2, ESM1, FETUB, CCNE1, EPN1, KEL, LRRC38, ENG, KLK8, IGSF9, VWA1, LTA4H, CNTNAP4, CTSF, SKIC2, TP53INP1, UROS, FGF16, PTP4A3, TSPAN7, ICOSLG, CSF2RB, MAGED1, PAFAH1B3, EGFLAM, DMD, ACP6, PLA2G10, CHI3L1, BTN3A2, MMP13, DCN, ASGR1, LGALS3, IGFBPL1, TPPP3, LIPF, PRG3, PAG1, IGFBP3, MERTK, PTX3, LCN2, ABO, FABP9, CD79B, BACH1, BRDT, MAPRE3, CKAP4, P4HB, GP2, PLXDC2, SSBP1, ABCA2, VWF, TNFRSF1A, GSTA3, CELA2A, PSG1, CCS, MMUT, NPDC1, LTBP2, ITGAM, TMEM25, PNMA2, APOF, HSD11B1, PTGES2, TNC, GALNT10, BOC, IL18R1, TNFRSF9, GSTA1, TP53BP1, ICAM2, PLAT, XG, GHRL, MANSC4, CSRP3, GFRAL, GGT5, ADAM12, CORO6, VEGFA, LPO, LCAT, MINK1, COX6B1, IGFBP7, AMOT, CILP, TSC1, LAYN, PTPRN2, LAMP3, FGL1, VASN, DDC, CEACAM8, PTPN9, SGSH, SCGN, UPB1, DAPK2, KYAT1, DBH, FCN2, GDF15, SLC34A3, IFNLR1, CDA, ISM1, AREG, S100A14, CD27, TREML2, ACTA2, DRC8, PZP, CA4, LEPR, ARID3A, LTB, VSIG2, CLEC1A, TRIM26, ADAMTS13, SLC39A5, IPCEF1, ATRAID, CCL15, CLEC4C, LYPD8, SPRING1, NGF, UBAC1, TNN, PIGR, LRRC37A2, GCG, BPIFB1, GP1BA, HSBP1, NCR3LG1, RECK, SLAMF1, ADAMTS15, HSPB6, NUBP1, ATP1B1, IL17RA, KLK6, LILRB5, ERBB3, PROK1, LGALS9, ARG2, YAP1, CXADR, GAPDH, CLEC4M, PNPT1, SELE, PCSK9, CD14, PRL, CDHR1, KHK, CD83, GPD1, SUSD4, CCL25, BPIFB2, DSG3, SPINK6, F3, CDHR2, DPP6, CD6, CLMP, MBL2, IL10, ROBO2, RNF4, NME1, RARRES2, ERN1, IL36R, LAMP1, ITGB5, ENDOU, RUVBL1, CD38, CRTAC1, ENPP6, CGA, SLITRK6, IL1R2, CTSO, ARSA, VAMP5, TGFB2, CCL2, CACNA1C, CXCL9, VGF, LILRB4, CPB2, MCFD2, LHB, SCG2, ALDH3A1, ADGRG1, NAGA, SCGB3A2, CEP164, CDSN, ATP6V1G2, APOL1, FOLH1, SORBS1, CA14, CLEC4A, IL3, TNFRSF13B, CTRB1, IL19, KDR, ARHGEF5, C6orf58, HSPG2, SUSD5, ADAMTSL5, SCRIB, CD99, IL13RA1, CD248, DOCK9, IGSF8, MTSS2, CD200R1, EFEMP1, FCRL5, CPOX, RTBDN, MOCS2, UNC5D, CD93, CD55, NID1, BSG, IL1RAP, MZB1, ANGPTL2, PODXL, NCS1, IGFBP6, CEACAM16, PGA4, C1QL2, BCR, KLKB1, HEPH, PTK7, AP3S2, TNFRSF10B, EPHA1, REG4, ST6GAL1, BCAT1, CD40, S100A3, ANGPTL1, RNASE6, CDH3, HMOX2, GART, INHBB, RSPO3, EPHA2, CD207, CDCP1, MLLT1, TMPRSS5, COL4A1, PSCA, STAU1, CD5, TXNL1, IL24, CTSV, LAMB1, SMPD3, EVI2B, SPINT3, IL20RB, ART3, IL22RA1, C1RL, CRTAM, IL17C, SEMA4C, SERPINB5, IL17F, RGMB, RBP2, SRPX, ACE2, S100A13, TFF2, PHLDB1, DRAXIN, EPS8L2, ENAH, ADGRE2, CPAP, NECTIN4, CNTF, RELT, SMTN, SSC5D, SNCG, FABP4, AMY2B, KLK11, GDF2, TOMM20, TCL1A, DKK4, AIDA, ALPI, NPTX1, IFI30, SERPINC1, PAXX, AHSA1, SF3B4, CD302, MATN2, GBA1, APEX1, KLK1, PBXIP1, PENK, ICAM5, VIM, CPXM2, SEZ6L, COL4A4, PEPD, PFDN2, LRPAP1, IL6, UPK3BL1, HMMR, IL20RA, CDNF, DAND5, EFHD1, IL1B, STXBP1, CXCL14, SPRR3, UBQLN3, FGF5, ZNRF4, SERPINA6, FSHB, CLEC3B, CCND2, ANXA10, XCL1, PLAUR, DDX1, FBLN2, KLK10, FABP3, BAG3, PDGFC, TMPRSS11D, TSLP, TIGAR, DECR1, CD74, NPTX2, CD8A, ICAM4, IDO1, LILRA6, PRAP1, CSF3, LEFTY2, MAMDC2, CHRDL2, ARHGEF1, CTSE, TINAGL1, GDNF, C1S, FGF19, CPLX2, SLITRK2, CLEC11A, CRX, TAFA5, ENO3, COL15A1, AMBP, ATP6AP2, ELN, SPP1, GFAP, MEGF9, KLK7, EGFL7, TXNDC15, DYNLT3, AMBN, PDIA2, SEPTIN8, MEP1B, GNLY, CST3, POMC, SPAG1, CDK1, PVR, FSTL3, TNXB, NEFL, COL18A1, CRIP2, APOB, CANT1, ROBO1, NFATC3, CDH4, SCLY, PCSK7, PSAP, TEF, BGN, SIGLEC8, CLEC4D, TNFSF11, PDE1C, MYL3, ECI2, GAD2, RTKN2, CLTA, WNT9A, ATP6V1D, OSMR, CA9, ENTPD5, IFIT1, SFRP4, NPY, HS6ST2, ITPA, TLR4, H2AP, SELL, ALPP, SIGLEC9, F11, PALM2AKAP2, EPCAM, COMP, ITIH1, ATP6V1F, CTSH, PDCD1LG2, NPR1, ST3GAL1, LRP1, UNC79, GZMB, PRSS27, CD300E, CKB, CRLF1, SKAP1, ANGPTL3, AOC3, RASSF2, MUC13, TTN, RAB37, SLC4A1, NPHS1, STX16, ICA1, CEACAM20, PRCP, SCGB1A1, TNFRSF17, AFAP1, KLK12, SIRT5, JAM2, BMP4, SLAMF7, GUCA2A, SERPINI1, PRKAR1A, SFTPD, GRP, SERPINA5, IDI2, TYRO3, HNMT, REN, RBFOX3, CLEC12A, SCARB2, MAPK9, LECT2, EGFR, NOMO1, SOX2, PVALB, GC, C1QTNF5, RNASE4, IL2, CSTB, HYOU1, RRM2, STEAP4, IGFBP4, CFI, DKKL1, PTPRF, SCG3, HK2, FKBP4, TNFSF13, TMPRSS15, PFDN4, CLEC10A, SMARCA2, FGFBP2, PDGFRB, LETM1, CALB1, TCTN3, COL24A1, PRSS53, FST, TGFA, THOP1, TADA3, ITGB6, GHRHR, STC2, VSNL1, CSPG4, CSF2RA, GPIHBP1, GAS2, CRIPTO, VEGFD, DTNB, CRISP3, PALM3, IL36A, BRD1, IL7, AHCY, QPCT, PAMR1, SHC1, NELL2, APRT, TSPAN8, TNFRSF10A, BMPER, AMIGO2, THPO, FLT3, PAPPA, NRCAM, CHCHD10, TIMP1, ANGPT1, TIMM10, AHNAK, NOTCH1, MMP3, IL18RAP, LRP2BP, AGR2, RSPO1, SPINK2, LTA, CNTNAP2, TPK1, DSG4, MDGA1, PRSS2, CCL24, ERMAP, VSIG4, MMP10, OMD, INSL3, DTX3, CINP, HPGDS, CCL19, FUT8, SH3GL3, CDON, IL33R, OCLN, CRELD1, NDUFA5, NACC1, SESTD1, TET2, GZMH, EDA2R, SFRP1, APLP1, FLRT2, RARRES1, PBK, RAB6A, AKAP12, GASK1A, C1R, RGS8, CSF1, IGF1R, TPM3, MYBPC2, MLN, VNN2, SNAP25, B2M, MYOM3, CPB1, ITGA11, EPPK1, INSL4, HSPB1, PSAPL1, LEP, HAVCR1, GALNT2, CD1C, KRT8, IFNAR1, PAEP, CRNN, CCN5, LGALS4, SAP18, AGR3, CD99L2, LILRA2, SORD, CCN3, DIPK2B, CBLIF, LRG1, FAM3D, CD70, MMP7, NCAN, VSTM1, PHOSPHO1, SCN4B, NPC2, GM2A, RET, TNFRSF19, COL9A1, RAD23B, PGF, CD33, F10, IL16, CCL28, CDH15, ATXN2, DOC2B, EFNA4, SORCS2, TP53, FABP6, ACAN, KLK13, GPR37, C7, PPY, NCAM1, PROS1, PLIN1
